Paper: PMC6844300
Source: Rummagene, which extracts columns of genes from supplementary tables. Genes are given as human symbols even where the study used another organism, and not in the table's order.

Column: koni-08-12-1665978-s001.docx-0-GENE_ID
Caption: Supplemental Material
Genes (56): ALDH3B2, ANK3, ANXA8, AP1G1, AQP3, ARG1, ARHGEF4, CA12, CALML3, CD24, CRYBG1, CXADR, CXCL14, DSC3, DSP, DST, EGFR, EREG, FGF2, FLG, GATA3, GJA1, HOPX, IL1RN, IMPA2, JUP, KLF5, KRT10, KRT14, KRT17, KRT2, LAD1, NEBL, PERP, PKP3, PPL, RAB25, RAB27A, RORA, S100A14, S100A8, S100A9, SDC1, SERPINB13, SERPINB2, SERPINB3, SERPINB4, SFN, SLC60A2, SPINT2, TACC2, TACSTD2, THBD, TP63, TUBA1A, TUFT1

Column: koni-08-12-1665978-s001.docx-1-Supplemental_Table_2_List_of_EDC_Genes_and_Barrier_Molecule_Genes
Caption: Supplemental Material
Genes (23): ADAR, AHR, ARNT, CRCT1, CRNN, CYP1A1, FLG2, GATA3, GRHL3, HAX1, HRNR, IVL, KPRP, KRT1, KRT10, LCE1C, LCE2A, LCE2B, LCE3A, LCE3C, LCE3D, LCE3E, NFE2L2

Column: koni-08-12-1665978-s001.docx-1-Supplemental_Table_2_List_of_EDC_Genes_and_Barrier_Molecule_Genes_1
Caption: Supplemental Material
Genes (24): ORAI1, PGLYRP3, PGLYRP4, ROS1, RPTN, S100A12, S100A14, S100A7, S100A7A, S100A8, S100A9, SPRR1A, SPRR2B, SPRR2D, SPRR2E, SPRR2G, SPRR3, SPRR4, TCHH, TCHHL1, TPM3, TSLP, UBAP2L, UBE2Q1

Column: koni-08-12-1665978-s001.docx-1-Supplemental_Table_2_List_of_EDC_Genes_and_Barrier_Molecule_Genes_2
Caption: Supplemental Material
Genes (23): ALDH3B2, ANK3, ANXA8, AP1G1, AQP3, ARG1, ARHGEF4, ASS1, CA12, CALML3, CXADR, CXCL14, ERBB2, EREG, EXPH5, FGFR2, GJA1, HOPX, IL1RN, IMPA1, KLF4, KLF5, SLC60A2

Column: koni-08-12-1665978-s001.docx-1-Supplemental_Table_2_List_of_EDC_Genes_and_Barrier_Molecule_Genes_3
Caption: Supplemental Material
Genes (23): KLK5, KRT14, KRT17, KRT2, LAD1, MPZL2, NEBL, PERP, PTPRF, RAB25, RORA, SDC1, SERPINB13, SERPINB2, SERPINB3, SERPINB4, SFN, SPINT2, TACC2, THBD, TP63, TUBA4A, TUFT1

Column: koni-08-12-1665978-s001.docx-1-Supplemental_Table_2_List_of_EDC_Genes_and_Barrier_Molecule_Genes_4
Caption: Supplemental Material
Genes (8): DSC3, DSP, DST, FLG, JUP, PKP3, PPL, TACSTD2

Column: koni-08-12-1665978-s001.docx-2-Supplemental_Table_3_WNT_-Catenin_Genes
Caption: Supplemental Material
Genes (33): A2M, ABCB1, APC2, ATOH1, AXIN2, BGLAP, BIRC5, BMP4, BTRC, CCN1, CCND1, CD44, CDH1, CDKN2A, CDX1, CDX4, CLDN7, CTLA4, CXCL8, DKK1, DKK2, DKK3, DKK4, DKKL1, DLK1, DLL1, DPP4, EDA, EDN1, EFNB1, EFNB3, EN1, EN2

Column: koni-08-12-1665978-s001.docx-2-Supplemental_Table_3_WNT_-Catenin_Genes_1
Caption: Supplemental Material
Genes (33): ENPP2, FGF18, FGF20, FGF4, FGF9, FLT1, FN1, FOSL1, FOXN1, FST, FZD1, FZD3, FZD7, GAST, GBX2, GCG, GJB6, GREM1, HNF1A, IGF1, IL6, IRX3, ISL1, ISLR, JAG1, JAG2, JUN, KRT1, LEF1, LGR5, MAEA, MET, MITF

Column: koni-08-12-1665978-s001.docx-2-Supplemental_Table_3_WNT_-Catenin_Genes_2
Caption: Supplemental Material
Genes (32): MMP2, MMP26, MMP3, MMP7, MMP9, MYC, MYCBP, MYCN, NANOG, NCAM1, NEUROD1, NEUROG1, NOG, NOS2, NRCAM, PITX2, PLAUR, POLL, POSTN, POU5F1, PPARD, PRL, PTGS2, PTTG1, RARA, RET, RHOU, RUNX2, SALL4, SFRP2, SIX3, SNAI1

Column: koni-08-12-1665978-s001.docx-2-Supplemental_Table_3_WNT_-Catenin_Genes_3
Caption: Supplemental Material
Genes (32): CCN4, CCN5, SOX1, SOX2, SOX9, SP5, STRA6, TBXT, TCF4, TCF7, TIAM1, TNFRSF11A, TNFRSF19, TNFSF9, TWIST1, UBXN1, UBXN11, UBXN6, VCAN, VEGFA, VEGFC, WNT1, WNT11, WNT2, WNT2B, WNT3, WNT3A, WNT5A, WNT7A, WNT7B, WNT8A, WNT8B

Column: koni-08-12-1665978-s001.docx-3-Supplemental_Table_4_List_of_Genes_at_Chromosomal_Locus_1q21_3
Caption: Supplemental Material
Genes (29): ADAM15, ADAR, ANXA9, AQP10, ARNT, ATP8B2, BNIPL, CDC42SE1, CELF3, CERS2, CGN, CHRNB2, CHTOP, CKS1B, CRCT1, CREB3L4, CRNN, CRTC2, CTSK, CTSS, DCST2, DENND4B, EFNA3, EFNA4, ENSA, FLAD1, FLG, FLG2, MINDY1

Column: koni-08-12-1665978-s001.docx-3-Supplemental_Table_4_List_of_Genes_at_Chromosomal_Locus_1q21_3_1
Caption: Supplemental Material
Genes (33): GABPB2, GATAD2B, GOLPH3L, HAX1, HORMAD1, HRNR, IL6R, ILF2, INTS3, IVL, JTB, KCNN3, KPRP, LCE1A, LCE1B, LCE1C, LCE1D, LCE1E, LCE1F, LCE2A, LCE2B, LCE2C, LCE2D, LCE3A, LCE3C, LCE3D, LCE3E, LCE4A, LCE5A, LCE6A, LELP1, LENEP, LINGO4

Column: koni-08-12-1665978-s001.docx-3-Supplemental_Table_4_List_of_Genes_at_Chromosomal_Locus_1q21_3_2
Caption: Supplemental Material
Genes (28): LYSMD1, MLLT11, NPR1, NUP210L, OAZ3, PBXIP1, PGLYRP3, PGLYRP4, PI4KB, PIP5K1A, PMVK, POGZ, PRR9, PRUNE1, PSMB4, PSMD4, PYGO2, RAB13, RFX5, RIIAD1, RORC, RPS27, RPTN, S100A1, S100A10, S100A11, S100A12, S100A13

Column: koni-08-12-1665978-s001.docx-3-Supplemental_Table_4_List_of_Genes_at_Chromosomal_Locus_1q21_3_3
Caption: Supplemental Material
Genes (30): S100A14, S100A16, S100A2, S100A4, S100A5, S100A6, S100A7, S100A8, S100A9, SCNM1, SELENBP1, SEMA6C, SHC1, SHE, SLC27A3, SLC39A1, SMCP, SNAPIN, SNX27, SPRR1A, SPRR1B, SPRR2A, SPRR2B, SPRR2D, SPRR2E, SPRR2F, SPRR2G, SPRR3, SPRR4, TCHH

Column: koni-08-12-1665978-s001.docx-3-Supplemental_Table_4_List_of_Genes_at_Chromosomal_Locus_1q21_3_4
Caption: Supplemental Material
Genes (14): TCHHL1, TDRD10, TDRKH, THEM4, THEM5, TIPE2, TMOD4, TPM3, TUFT1, UBAP2L, UBE2Q1, VPS72, ZBTB7B, ZNF687

Column: koni-08-12-1665978.nxml--Unnamed_0
Caption: on BMG/EDCHI tumors (n = 55) and identified KLF4 as a putative regulatory TF (**Table 1**)  Enriched and de-enriched transcription factors in promoter regions for BMG/EDCHI and ARNTHI melanomasZ-Score30.733PPARGznf143ELF5NFATC2HOXA5NFE2L2FOXD1FOXA1TLX1:NFIC Dimer−14.152Ddit3:Cebpa DimerEBF1RORA_2NR2F1IRF1NFYAHIF1A:ARNT DimerMIZFHNF4A
Genes (12): ARID3A, EBF1, FOXI1, HOXA5, INSM1, IRF1, NKX3-1, RREB1, SP1, SRY, TBXT, ZEB1

Column: koni-08-12-1665978.nxml--ARNT-Related_Genes
Genes (13): EBF1, ELF5, FOXA1, FOXD1, HINFP, HNF4A, HOXA5, IRF1, NFATC2, NFE2L2, NFYA, NR2F1, PPARG
